Gene lists read by software from the paper's tables and supplementary files (Rummagene). Names were converted to human gene symbols, whatever the organism studied; row order is not kept.

Genes (478): ABCC3, ABHD6, ABI3, ACBD4, ACSBG1, ACTG2, ACTRT2, ADAMTS5, ADAMTS6, ADAMTSL1, ADCY8, AFP, AGPAT2, AGRN, AIFM3, AKR1C1, AKR1C3, ALDH1A1, ALKBH2, ALOX5, AMOTL1, ANKAR, ANKRD13B, ANKRD6, ANP32B, ANXA2R, APC2, APCDD1, ARHGAP28, ASTN2, ATP23, ATP5MC1, ATP5PF, ATP8A2, BARX1, BATF2, BCL2L10, BCL2L14, BCL2L2, BCL3, BHLHE41, BHMT, BMI1, BRCA2, BST2, C1QTNF1, C1R, C21orf58, C6orf118, CA14, CALML6, CAMKK2, CAPN13, CAPS2, CC2D2A, CCDC121, CCDC172, CCDC177, CCDC3, CCDC40, CCND2, CCSAP, CD1D, CD2, CD3G, CD52, CD79B, CDH15, CDKL3, CEACAM1, CFAP418, CFD, CFHR3, CHCHD10, CHODL, CHRNA9, CHST14, CHST4, CISH, CKLF, CLDN5, CLEC4D, CNOT12, CNTN1, COL9A1, COMMD3, COMMD8, COMT, COXFA4L3, CPLX1, CPZ, CRTC3, CRYGB, CRYM, CSGALNACT1, CTCFL, CYP1B1, CYP2B6, CYP2R1, DACH1, DACT1, DCPS, DDX25, DDX43, DERL3, DGAT2, DHRS2, DIRAS1, DLX2, DNASE2, DNMT3L, DOCK7, DOK4, DPPA2, DR1, EEF1A2, EFEMP1, EFHC2, EMP2, EOMES, EPHA8, EPPK1, ERMARD, EXOC3L1, EYA1, F11R, FA2H, FABP6, FAM107A, FAM110D, FAM111A, FAM124B, FAM167A, FAM184A, FAM20A, FAM222A, FAXC, FBF1, FBXO44, FBXO6, FECH, FGD5, FGF19, FLRT2, FMOD, FOXA1, FOXC1, FOXL2, FPGT, FRRS1L, GAB3, GADD45G, GALNT13, GAS2L1, GEMIN4, GEN1, GFAP, GGH, GHRL, GJB5, GKAP1, GNAS, GNPDA2, GP1BB, GPER1, GPRIN1, GPSM2, GRAMD1C, GRAP, GRIN2C, GRM8, H1-8, HABP4, HACD4, HCLS1, HEYL, HFE, HHIP, HOPX, HOXA3, HOXD1, HP, HPD, HRK, HS1BP3, HSD17B8, HSPA1L, HSPB2, HTATIP2, HTRA1, IFI35, IFT140, IGF2, IGFBPL1, IGSF1, IL18, IL22RA1, IL2RB, IMMP2L, IP6K3, IRX4, ISG20, ITGA1, JAKMIP2, JAM2, JCAD, JHY, KAT2A, KCNA2, KCNB1, KCNE2, KCNJ14, KCTD18, KDM4C, KEL, KIAA0408, KIF26A, KLHL18, KLHL27, KLHL29, KLRG1, KRT7, LARGE2, LDB2, LGALS3BP, LGI2, LHX2, LHX4, LIM2, LPAR5, LPL, LRAT, LRRC20, LRRC23, LRRC28, LRRC3B, LXN, LYPD5, LYSMD2, MAST1, MAT1A, MATCAP2, MEGF10, MEIOB, MMP10, MMP11, MNX1, MPPE1, MSH5, MUC1, MYH2, MYH6, MYL4, MYO7A, MYRFL, NALF2, NAPEPLD, NCKAP5, NEDD1, NEFL, NFIA, NIT2, NLRP7, NLRX1, NMRAL1, NR1D1, NR2F1, NR4A3, NRN1L, NUPR1, NUTM2A, OLFM2, ONECUT2, OPLAH, OR8G3, OSR2, OTX2, P3H2, PACSIN1, PARD6A, PAX3, PCDH17, PCDH18, PCDH20, PCLO, PCYT1B, PDE1B, PDE6C, PDPN, PDYN, PDZRN3, PECAM1, PEX11G, PGAM2, PGGHG, PHF21A, PHLDB2, PHYH, PIGP, PIK3IP1, PIM1, PIR, PJVK, PKD1L2, PLA2G3, PLA2G4A, PLAAT4, PLAGL1, PLP1, PLPPR4, PMEL, PMVK, POSTN, PPARG, PPP1R14C, PPP1R17, PPP1R1A, PRDM1, PRDM11, PRDM13, PRELID3A, PRKCB, PRMT3, PRPF40B, PRPH, PRPH2, PRR15L, PRRT2, PRSS35, PRUNE2, PTBP2, PTCHD1, PTGR3, PTGS1, PTH1R, PYCARD, PYCR1, PYDC1, PYY, QTGAL, RAB25, RAC2, RALGAPA2, RAMP2, RARA, RARRES2, RASD1, RAX, RDH10, RELL2, RFESD, RGS19, RHBDF2, RHEBL1, RIMS2, RNASE4, RNF135, ROBO3, RPS6KL1, S100A4, S100PBP, SAGE1, SAMD13, SAMD3, SATB1, SCCPDH, SCN9A, SDCBP2, SEZ6L, SFRP4, SFXN4, SGCA, SGSM1, SIT1, SLA, SLC16A8, SLC22A23, SLC25A12, SLC25A15, SLC32A1, SLC35F1, SLC44A3, SLC66A3, SLC68A1, SLC9B2, SLIT2, SLITRK3, SLITRK6, SMARCA4, SMARCE1, SMDT1, SMPDL3A, SNCG, SOST, SP8, SPANXC, SPANXD, SPIB, SPINK2, SPINK5, SPIRE2, SPON1, SPP1, SRD5A3, SRPK3, SSUH2, ST6GAL2, STARD8, STON1-GTF2A1L, SULT1A2, SULT1C2, SYNDIG1, SYNPO2, TBX3, TCF15, TCL1A, TEAD1, TFF3, TGFB3, TGIF2, TMC5, TMCO4, TMEFF2, TMEM100, TMEM106C, TMEM14A, TMEM154, TMEM266, TMEM267, TMEM268, TMEM31, TMPRSS2, TNFAIP6, TNMD, TNNT2, TOX, TPM1, TRADD, TRAM1L1, TREM2, TRIM15, TRIM22, TSPAN9, TSPOAP1, TTLL1, TUBB8, UBD, ULK3, UNC13A, UNC93A, USP44, VAMP8, VARS2, VEGFD, VIL1, VSNL1, VWA1, WDR90, WFDC1, WFIKKN1, WHRN, WIF1, WNT11, XK, XKR4, ZAR1, ZBTB25, ZC3HAV1L, ZCWPW1, ZFAND2A, ZIC1, ZNF25, ZNF285, ZNF37A, ZNF436, ZNF624, ZNF775, ZSWIM5
Column: mmc2.xlsx--Unnamed_2
Caption: are involved in metabolism, such as ALDH1A1, CYP2B1/2B6/2R1, LRAT, AKR1C1/C3, and RDH10 (Figure 5B; **Table S1**)  Table S1. Annotation of Genes Affected by BRG1 Knockdown in hESCs

Genes (520): ABCA1, ABCC4, ABHD10, ACADSB, ACTR2, ACTR3B, ACVR1, ADAM23, ADAM28, ADGRL3, ADM, ADNP2, ADRA2A, AFF2, AGRP, AHSG, ALOX15B, AMN1, ANGPT4, ANKH, ANKRD1, ANKRD30A, ANO2, ARHGEF38, ARID1B, ARL4C, ARX, ATF7IP, ATOH1, ATPSCKMT, AUTS2, BARHL2, BCL11A, BDNF, BMP2, BMP4, BMP6, BMP7, BMPER, BNC2, BTBD3, BTN3A2, BUD13, C10orf53, C1D, C1orf105, C4orf33, C7orf25, C7orf57, C8B, C9orf72, CAAP1, CACNA1E, CACNA2D3, CADM1, CAPN13, CAV3, CBFA2T2, CBLN1, CBY2, CCDC33, CCDC34, CCNH, CD226, CD83, CDC50B, CDCA2, CDH10, CDH18, CDH19, CDH2, CDH20, CDK15, CDK6, CDX2, CELF4, CEMIP2, CENPC, CENPN, CFAP65, CHN2, CHP2, CIROZ, CITED2, CLINT1, CLUL1, CLVS1, CLXN, CMC1, CNKSR3, CNTN5, COBL, COL1A2, COTL1, CPNE4, CREBBP, CRTC3, CSTF2T, CTNND2, CUL2, CYP1B1, DACT1, DCAF4L2, DCLK2, DCSTAMP, DCT, DDX18, DENND5A, DGKH, DIAPH3, DLD, DLG1, DLG2, DLX2, DMD, DNAAF6, DOCK2, DOCK3, DPYSL2, DRD2, DSC3, DUSP6, DYRK2, EBF1, EBF2, ECT2, EDIL3, EDN3, EEF2KMT, EFCAB11, EFNA5, EGFLAM, EML1, ENC1, ENOX2, ENPP6, EPC2, EPHA4, EQTN, ERG, ETS1, EXOC2, EYA1, EYA4, F11, F3, FA2H, FAM204A, FAM47B, FARS2, FAT1, FAT4, FBRS, FCHSD2, FEZF2, FGF3, FGFR2, FHIT, FLT3, FMN1, FOXB2, FOXD1, FOXH1, FOXP1, FOXQ1, FRMD4B, FUT8, FUT9, FZD1, FZD10, FZD8, GALNT18, GALR1, GCFC2, GCNT3, GCNT4, GFRA1, GIMAP5, GLI2, GLIS1, GLRA1, GNAI1, GORAB, GPC4, GPRIN2, GRAMD2A, GRAMD2B, GRHL2, GRIA1, GRIK4, GRIN2A, GRIN2B, GXYLT1, HAND2, HDAC11, HESX1, HHAT, HIVEP3, HOXA1, HOXB1, HS3ST3A1, HS3ST4, HS6ST2, HTR7, ICOS, IFNGR1, IGFBP5, IGFBP7, IGLL1, IMPG1, IMPG2, INSM1, INTS10, ITGA6, ITPKB, ITPRID1, ITSN1, JRKL, KANK1, KANK4, KASH5, KBTBD8, KCNA4, KCNA5, KCNJ15, KCNJ2, KCNMB1, KCNV1, KCTD1, KCTD16, KDR, KIF26B, KIF2A, KLF3, KLF4, KLHL13, KRT7, L1TD1, LAMP5, LBH, LCLAT1, LCOR, LHFPL1, LHFPL6, LHX5, LIMS2, LINGO2, LIPK, LITAF, LMO3, LMX1A, LOXHD1, LRATD1, LRFN5, LRMDA, LRP1B, LRRC7, LRRK1, LRRTM3, LRTM1, LZTS1, MAB21L2, MACROD2, MAF, MAGEB2, MARCKS, MAST4, MATCAP2, MBL2, MBNL3, MBOAT2, MDFIC, MECOM, MFHAS1, MGST2, MITF, MMP16, MPPED2, MSX2, MTAP, MTSS1, MTTP, MTURN, MXI1, MYO3A, MYO3B, MYOM2, N4BP3, NBAS, NBEA, NCAM1, NCAN, NEDD1, NELL2, NFAM1, NFASC, NFKB2, NHS, NKAIN3, NKX1-2, NKX6-1, NLRC3, NLRP3, NMUR2, NOS1AP, NOSTRIN, NPBWR1, NR2E1, NR2F2, NRIP1, NRP2, NRXN1, NRXN3, NTM, NTNG2, NTSR2, NUAK1, NUP35, OLFM4, OPA1, OPN5, OPRM1, OPTC, OSBPL6, OTX2, OVCH1, PACSIN2, PAPPA, PARD3B, PCDH20, PCSK1, PDE1B, PDE4B, PDE8B, PDZK1IP1, PELI2, PHYHIPL, PIK3CG, PIK3R1, PIK3R3, PJA1, PKNOX2, PLAC8L1, PLAGL1, PLEKHA7, PLK2, PLPP3, PLXNA4, POP1, POU4F3, PPARGC1A, PPM1H, PPP1R17, PPP1R3E, PPP2R2B, PRDM1, PRICKLE1, PRICKLE2, PRKAG2, PROK2, PRTG, PTH2R, PTPRB, PXDN, PXDNL, QTMAN, RAB14, RAB37, RAPGEF2, RASGEF1B, RBFOX1, RBM17, REEP3, REV3L, RFX8, RGMA, RIN2, RNF24, ROBO1, RORA, RPA4, RPE, RPH3A, RPL10L, RPS19BP1, RPS6KC1, RTP3, RUNX1, S100A11, SALL3, SAMD5, SCG2, SCNN1B, SCOC, SEMA3A, SEMA3E, SEMG1, SERPINE2, SESN3, SFMBT2, SGPP2, SH2D4B, SH2D6, SH3BP4, SH3KBP1, SHISA3, SHISA6, SIAH2, SIAH3, SIPA1L2, SLC17A8, SLC1A2, SLC22A16, SLC24A4, SLC34A1, SLC35C1, SLC35G1, SLC44A1, SLC46A1, SLC60A2, SLC6A1, SLC9A9, SLITRK1, SMARCA1, SMIM21, SMYD2, SMYD3, SOX2, SOX21, SOX9, SP4, SPACA7, SPINK2, SPMIP2, SPRED2, SPRY1, SPRY2, SS18, SSB, SSBP2, ST3GAL1, ST8SIA4, STIM2, STON1-GTF2A1L, SULF1, SYT16, SYT4, TAFA3, TBC1D1, TBCA, TBX15, TBX3, TCAF1, TCF21, TCF4, TEAD1, TENM1, TENM2, TENM4, TERF2IP, TET2, TEX29, TFEC, THNSL1, THSD4, THSD7A, TIAM2, TLE1, TLE4, TM2D1, TM4SF18, TMC3, TMEM135, TMEM170B, TMEM181, TMEM252, TMEM64, TMEM72, TMPRSS11B, TNNI3K, TNP1, TNS3, TRAPPC9, TRHR, TRIM2, TRIM38, TRIM40, TRIP4, TRPC7, TSPAN5, TULP4, TUT7, UBD, UBE2E1, UBE2E2, UBE3A, UBP1, UFM1, UNC5A, USP25, USP3, USP7, UTRN, VPS13A, VPS37B, VWDE, WDSUB1, WIPF3, WLS, WNT3, WNT7B, WWTR1, ZBTB20, ZIC4, ZNF311, ZNF438, ZNF518B, ZNF608, ZNF804B, ZNRF4
Column: mmc4.xlsx-hg19_overlapping_BRG1_class2_an-Nearest_gene
Caption: that 33.5% of class II enhancers were colocalized within ±250 bp of BRG1-binding peaks (**Table S3**)  Table S3. Annotation of Genes Driven by Class II Enhancers Co-occupied by BRG1

Genes (781): AASS, ABCA1, ABCB5, ABCG2, ABLIM2, ACOT7, ACP3, ADAM23, ADAMTS16, ADGRB3, ADGRG2, ADGRL3, ADK, AFAP1, AFF1, AGO1, AGPAT4, AHCYL2, AK9, AKAP6, AKIRIN1, AKIRIN2, ALPK2, AMN1, ANGPT1, ANK2, ANK3, ANKRD1, ANKRD11, ANKS1B, ANO4, ANO5, ANOS1, AOAH, AP2A2, AP3B1, APP, ARAP3, ARHGAP10, ARHGAP15, ARHGAP26, ARHGAP42, ARHGEF10L, ARHGEF38, ARID1B, ARID2, ARL15, ARSJ, ART3, ASIC2, ASTN2, ATE1, ATF7IP, ATG10, ATP11A, ATP1A4, ATP2B2, ATP6V1A, ATP6V1G1, ATP8A1, ATP8A2, ATP8B4, ATXN7L1, AUH, AUTS2, AXDND1, BBC3, BCAS3, BCAT1, BCL11A, BCL9, BCOR, BCR, BEND3, BICD1, BMP7, BMS1, BNC2, BTBD9, BTRC, C1GALT1, C1orf21, C7orf57, C8B, C9orf85, CA10, CACHD1, CACNA1D, CACNA2D1, CACNA2D3, CADPS, CADPS2, CALCR, CALCRL, CAMK1D, CAMK2D, CAPS2, CASP9, CCDC148, CCDC33, CCDC6, CCNJL, CCSER1, CD200, CD44, CD99L2, CDC42EP3, CDC50A, CDH12, CDH13, CDH18, CDH4, CDH8, CDK6, CDKAL1, CDX2, CDYL, CEMIP2, CGNL1, CHEK2, CHN1, CHN2, CHST11, CHST9, CIROZ, CLASP1, CLASP2, CLDN9, CLNK, CLSTN2, CLYBL, CMSS1, CMTM4, CNTN4, CNTN5, CNTNAP2, CNTNAP5, COL13A1, COL15A1, COL17A1, CPNE5, CPXM2, CRADD, CREB3L2, CRTAC1, CRTC3, CSMD1, CSMD3, CTCF, CTNNA2, CTNNA3, CTNND2, CTPS2, CUBN, CUL2, CWC27, CXCL12, DAAM1, DAB1, DCDC2, DCP1A, DDAH1, DEFB114, DENND1A, DENND5B, DEPTOR, DGKB, DHDDS, DHRS3, DLG2, DLGAP1, DLGAP2, DLST, DMD, DNAJC1, DNM3, DNMBP, DNTT, DOCK1, DOCK3, DOK6, DPF3, DPH6, DPP10, DPP4, DPP6, DPPA4, DPYSL2, DRD3, DROSHA, DUSP6, DYNC1I1, EBF1, EBF2, EFCAB6, EHBP1, ELMO1, ENTREP2, EPHA3, EPHA6, EPHB1, ERC2, ERG, ESR1, ESRRG, ETS1, ETV5, EXOC4, EXOC6, EXOC6B, EXOC7, EXT1, FAF1, FAM107B, FAM114A1, FAM124A, FAM163A, FAM174B, FAM178B, FAM227B, FAM81B, FANCC, FAT1, FAT3, FAT4, FBXL7, FBXO40, FBXW11, FGF1, FGF2, FGFR1, FGFR2, FHAD1, FHIP1A, FHIT, FILIP1, FILIP1L, FLI1, FLNB, FLVCR2, FMN1, FNIP2, FOCAD, FOXK1, FOXN2, FOXN3, FOXP1, FOXP2, FOXP4, FRAT2, FRMD4B, FRS2, FSBP, FSHR, FUT9, FZD5, FZR1, GABRB3, GABRG3, GALK2, GALNT17, GALNT2, GBF1, GDF3, GIMAP1-GIMAP5, GIMAP5, GJA1, GLB1L3, GLIPR1L1, GLRA1, GMPPA, GNA14, GNAI1, GNAI2, GNAO1, GPC3, GPC4, GPC6, GPR19, GPRC5B, GREB1L, GRID1, GRID2, GRIK2, GRIK4, GRIN2A, GRIN2B, GRM1, GRM3, GSDME, GSG1, GUCY2C, GULP1, HBG2, HCRTR2, HDAC4, HDAC9, HECW1, HELLS, HES3, HESX1, HHAT, HIBADH, HIPK1, HK2, HS3ST4, HS6ST2, HS6ST3, HSD17B4, HSPBAP1, HYDIN, ICMT, IER5L, IGDCC4, IGF2BP3, IGSF21, IKZF2, IL1RAPL1, IMMP2L, INO80C, INO80D, INPP4B, INTS3, IQGAP2, ITPR2, ITPRID1, ITSN1, JAG1, JARID2, JAZF1, KALRN, KANK4, KATNBL1, KCNB2, KCND2, KCNH7, KCNH8, KCNIP1, KCNJ1, KCNQ1, KCNT2, KCTD16, KDM2B, KDM4A, KIAA0319L, KIAA0513, KIAA0825, KIAA1217, KIAA1328, KIAA1958, KIF21A, KIF26B, KIF5C, KIF6, KIRREL1, KIZ, KLF12, KLF5, KLHL14, KLKB1, KPNA2, KYNU, LAMA2, LAMB1, LAPTM4B, LARGE1, LARP7, LDB2, LDLRAD3, LEFTY1, LHFPL3, LHFPL6, LHPP, LIMCH1, LIN7A, LINGO1, LINGO2, LMBR1, LMO7, LMX1B, LRFN2, LRIG1, LRMDA, LRRC4C, LRRC8D, LRRK1, LRRN3, LRRTM3, LRRTM4, LSAMP, LYN, LYRM4, MACF1, MACROD1, MACROD2, MAGI1, MAGI2, MAML3, MAP2, MAP2K5, MAP3K4, MAP3K5, MAST4, MATN2, MBNL2, MBP, MDN1, MED12L, MEGF11, MGAT5, MMP16, MMP20, MPC1, MPPED2, MSI2, MSRA, MTSS1, MTX2, MUC1, MUC4, MYH7B, MYO16, MYO1D, MYO1E, MYO3B, MYO5A, MYO5B, MYT1L, NADK, NAGA, NALF1, NAV1, NAV2, NCAM2, NCAN, NCDN, NCKAP5, NCOA2, NCOA3, NCOR2, NEBL, NECAB1, NEDD4L, NEGR1, NEK11, NELL1, NES, NFASC, NFE2L3, NFKBIZ, NIPA1, NKAIN2, NKAIN3, NLGN1, NMNAT2, NOL4, NOVA2, NPAS3, NPAS4, NR5A2, NR6A1, NRCAM, NRG1, NRXN1, NRXN3, NSMCE2, NTM, NTRK2, NVL, NXPH2, NYAP2, OAZ2, OBI1, OLFML3, OPA1, OPCML, OPN5, OR5AR1, OR8U8, OSBPL6, OTX2, P3H2, PACRG, PACSIN2, PAFAH2, PAK5, PALLD, PAPPA, PARD3B, PARVB, PBX3, PCCA, PCCB, PCDH11X, PCDH9, PCDHA1, PCDHA10, PCDHA11, PCDHA12, PCDHA13, PCDHA2, PCDHA3, PCDHA4, PCDHA5, PCDHA6, PCDHA7, PCDHA8, PCDHA9, PCDHAC1, PCDHAC2, PCLO, PCSK1, PDE4D, PDHA2, PDZD8, PF4, PHACTR1, PHACTR2, PHC1, PHLDB2, PHLPP2, PI4K2A, PIEZO2, PIK3CD, PIK3CG, PIK3R3, PIP5K1B, PIPOX, PITPNC1, PKD2L1, PLA2G4C, PLA2R1, PLCL1, PLOD2, PLPP3, PLPPR1, PLXDC2, PLXNA4, PLXNC1, PMM2, POLN, POU5F1, PPARGC1A, PPAT, PPM1H, PPM1L, PPP1R12A, PPP1R12B, PPP2R2C, PPP3CA, PRICKLE1, PRICKLE2, PRKAG2, PRKCA, PRKCB, PRKG1, PRPF18, PRR16, PRUNE2, PSD3, PSMD14, PTCH1, PTK2, PTPA, PTPDC1, PTPN4, PTPRD, PTPRG, PTPRN2, PTPRR, PTPRZ1, PXDNL, QSER1, RAB8B, RABGAP1, RAD51B, RAD54B, RAI1, RALGAPA2, RALY, RASA1, RASAL2, RASGRF2, RB1CC1, RBFOX1, RBM17, RBM19, RBM47, RBMS3, RBPMS, RERE, RGS7, RHBDL3, RIF1, RIMS2, RMND5B, RNF220, ROR1, RORA, RORB, RPS6KC1, RSF1, RSU1, RTN4IP1, RXFP1, RYR3, SACK1A, SACM1L, SALL3, SAMD12, SAMD4A, SCP2, SDK1, SDK2, SEC24B, SEMA3C, SEMA4D, SEMA5A, SEMA5B, SERINC5, SERPINE2, SGCZ, SGK1, SGMS2, SH3RF2, SHB, SHCBP1L, SIPA1L3, SKAP1, SLC1A2, SLC24A3, SLC25A13, SLC26A7, SLC35F1, SLC35F3, SLC4A5, SLC60A2, SLCO3A1, SLIT3, SLTM, SMARCA2, SMG6, SMYD3, SNAP25, SNRPN, SNX13, SNX8, SORBS2, SORCS1, SOX5, SOX6, SPAG16, SPATA45, SPECC1, SPMIP2, SPMIP3, SPOCK1, SPTLC1, SPTLC3, SRRM4, SRSF4, SSBP2, ST6GAL1, ST6GALNAC3, ST7, STARD13, STAT3, STEAP2, STEAP3, STOX2, STPG2, STX16, SV2C, SYNPR, TACC2, TACR1, TALDO1, TANC2, TARS1, TBC1D1, TBC1D19, TBL1X, TCF12, TCF7L1, TCF7L2, TEAD4, TEKT3, TENM1, TENM2, TENM4, TENT5B, TET1, TEX14, TGIF2, THBS3, THRB, THSD4, TIAM2, TJP2, TLE1, TLL2, TMC1, TMCO4, TMEM107, TMEM131, TMEM132C, TMEM132D, TMEM132E, TMEM232, TNFRSF11A, TNFSF11, TNN, TNRC6B, TNS3, TOX, TP53BP1, TPH2, TPK1, TRAPPC9, TRHDE, TRIM13, TRIM2, TRIM24, TRIM38, TRIM71, TRPM1, TRPM3, TSHZ2, TSLIG3A, TTC7B, TTC9, TULP4, TUT1, UBAC2, UBC, UBD, UBE2E2, UBP1, UGGT2, UIMC1, ULK4, UNC5D, UPF2, USP13, USP15, USP28, USP44, USP7, UST, UTRN, VAT1L, VMP1, VPS13B, VPS37B, WDFY1, WDFY3, WDR7, WDR72, WFDC1, WNT3, WWC2, WWOX, WWTR1, YAP1, ZBTB20, ZCCHC7, ZDHHC14, ZEB2, ZFAND3, ZFHX4, ZFP36L1, ZIC2, ZMYND8, ZNF143, ZNF18, ZNF423, ZNF462, ZNF536, ZNF608, ZNF644, ZSCAN2
Column: mmc5.xlsx-Brg1_Oct4_targets-Unnamed_0
Caption: Table S4. Annotation of Genes Co-occupied by OCT4/BRG1 or NANOG/BRG1

Genes (1900): AAAS, AASDHPPT, ABCA1, ABCA13, ABCA4, ABCB5, ABCC2, ABCG2, ABHD11, ABHD12, ABHD2, ABLIM2, ABTB2, ABTB3, ACACA, ACADSB, ACAP2, ACBD4, ACCS, ACOT13, ACOT7, ACOXL, ACSL3, ACSL6, ADAM23, ADAMTS16, ADAMTS17, ADAMTS19, ADARB2, ADAT3, ADCY2, ADCY5, ADCY8, ADCY9, ADGRB3, ADGRG2, ADGRL2, ADGRL3, ADHFE1, ADK, ADNP, ADNP2, ADORA2B, AFAP1, AFDN, AFF1, AFG2A, AFG3L2, AFP, AGAP1, AGBL3, AGK, AGO1, AGO2, AGPAT4, AGRN, AHR, AK4, AK9, AKAP6, AKAP7, AKIRIN1, AKIRIN2, AKT3, ALDH3A2, ALK, ALPK1, ALPK2, AMBRA1, AMN1, AMOTL2, ANGEL2, ANGPT1, ANGPT4, ANGPTL2, ANK1, ANK2, ANK3, ANKRD1, ANKRD10, ANKRD11, ANKRD13B, ANKRD31, ANKRD33B, ANKRD46, ANKRD6, ANKS1A, ANKS1B, ANO1, ANO2, ANO4, ANO5, ANO6, ANOS1, ANXA10, AOAH, AP2A2, AP3B1, APBB2, APP, ARAP3, ARB2A, ARHGAP10, ARHGAP12, ARHGAP15, ARHGAP23, ARHGAP26, ARHGAP31, ARHGAP42, ARHGEF10L, ARHGEF19, ARHGEF37, ARHGEF38, ARHGEF4, ARHGEF6, ARID1A, ARID1B, ARID2, ARK2C, ARK2N, ARL15, ARL4A, ARMC2, ARSB, ART3, ASCC3, ASIC2, ASIC4, ASTN2, ASXL1, ATE1, ATF7IP, ATG10, ATN1, ATP11A, ATP1A4, ATP2B2, ATP5MC2, ATP5MC3, ATP6V1G1, ATP6V1H, ATP8A1, ATP8A2, ATP8B4, ATP9A, ATP9B, ATXN3, ATXN7L1, AUTS2, AXDND1, B3GAT2, BACH2, BAIAP2L1, BANK1, BAZ2A, BBC3, BCAR1, BCAR3, BCAS3, BCAS4, BCAT1, BCL11A, BCL11B, BCL2L1, BCL9, BCL9L, BCOR, BCR, BDH1, BDNF, BEND3, BEST3, BFSP1, BICD1, BICDL1, BLTP3B, BMF, BMP2, BMP7, BMPR1A, BMS1, BNC2, BNIP1, BRSK2, BTBD9, BTRC, BUB3, C10orf53, C12orf56, C12orf76, C1GALT1, C1orf21, C6orf132, C6orf141, C7, C7orf33, C8orf34, C8orf58, C9orf85, CA10, CAB39L, CABLES1, CABP7, CACHD1, CACNA1C, CACNA1D, CACNA1E, CACNA2D1, CACNA2D3, CACNA2D4, CACNB1, CACNB4, CACNG2, CADM1, CADM2, CADPS, CADPS2, CALB2, CALCR, CALCRL, CALM1, CAMK2D, CAMK4, CAMKK2, CAMKMT, CAMKV, CAMTA1, CAPS2, CAPZA2, CAPZB, CASC3, CASP9, CAST, CBFA2T2, CBX5, CCBE1, CCDC12, CCDC148, CCDC172, CCDC33, CCDC34, CCDC50, CCDC6, CCDC85C, CCDC88C, CCN2, CCNJL, CCSER1, CD302, CD44, CD68, CD9, CD99L2, CDC14B, CDC42EP3, CDC6, CDC7, CDH1, CDH10, CDH12, CDH13, CDH15, CDH18, CDH22, CDH23, CDH4, CDH8, CDHR3, CDK14, CDK15, CDK6, CDKAL1, CDKL4, CDS1, CDX2, CDYL, CEBPZ, CELF2, CELSR1, CEMIP, CEMIP2, CENPS-CORT, CEP112, CEP152, CEP250, CEP68, CEP85L, CERS6, CFAP20DC, CFAP298, CFAP299, CFAP57, CFAP65, CFAP95, CFTR, CGN, CGNL1, CHAF1A, CHCHD6, CHD9, CHEK2, CHMP4A, CHN1, CHN2, CHODL, CHRM3, CHST11, CHST4, CHST8, CHST9, CHURC1-FNTB, CIB2, CIPC, CIROZ, CKS1B, CLASP1, CLASP2, CLDN10, CLDN4, CLDN6, CLDN9, CLIC1, CLIC5, CLNK, CLPB, CLSTN2, CLU, CLUL1, CLVS1, CLYBL, CMC2, CMSS1, CNBD1, CNTLN, CNTN4, CNTN5, CNTNAP2, CNTNAP5, COG1, COL13A1, COL15A1, COL23A1, COL25A1, COL26A1, COL4A1, COL4A2, COL4A6, CP, CPEB4, CPN2, CPNE2, CPNE4, CPPED1, CPVL, CPXM2, CRACDL, CRADD, CREB3L1, CRHR1, CRIM1, CRIPTO, CRISPLD1, CRMP1, CRTAC1, CRTAP, CRTC2, CRTC3, CRX, CRYM, CSMD1, CSMD2, CSMD3, CSNK1G3, CSTPP1, CTCF, CTDSPL, CTIF, CTNNA1, CTNNA2, CTNNA3, CTNND1, CTNND2, CTPS2, CTSC, CTTNBP2, CUBN, CUL2, CUX1, CYP2F1, DAAM1, DAB1, DACH2, DAPK2, DAZAP1, DCAF17, DCAF5, DCC, DCDC2, DCHS2, DCLK1, DCP1A, DCSTAMP, DDAH1, DDAH2, DDIT4, DDX59, DEFB114, DENND1A, DENND5B, DEPTOR, DET1, DGKB, DGKH, DGKI, DHDDS, DHRS12, DHRS3, DHX32, DIAPH1, DIAPH2, DIAPH3, DIDO1, DIP2C, DISP1, DIXDC1, DKK2, DLG1, DLG2, DLG5, DLGAP1, DLGAP2, DLGAP4, DLL3, DLST, DMD, DNAH11, DNAH14, DNAH5, DNAH7, DNAJB14, DNAJC1, DNAJC15, DNAJC6, DNM3, DNMBP, DNMT3A, DNMT3B, DNTT, DOCK1, DOCK2, DOCK3, DOCK4, DOCK5, DOCK7, DOCK9, DOK6, DPF3, DPH6, DPP10, DPP4, DPP6, DPYSL2, DPYSL3, DRC8, DRD3, DRG2, DSCAM, DSCAML1, DSCC1, DSE, DTNA, DTNB, DUSP19, DUSP6, DVL2, DYM, DYNC1I1, DYRK1A, EBF1, EBF2, ECE1, ECT2L, EDEM1, EEF1G, EEFSEC, EEPD1, EFCAB11, EFCAB6, EFNA5, EFNB2, EHBP1, EHMT1, EIF3F, ELAVL2, ELF3, ELL2, ELMO1, ELN, ELOVL6, ELP2, EML1, EMSY, ENO1, ENO4, ENOX1, ENOX2, ENPEP, ENPP6, EOGT, EP400, EPB41, EPHA3, EPHA4, EPHA5, EPHA6, EPHB1, EPHB3, ERC2, ERG, ERN1, ESR1, ESRRG, ETS1, ETV1, ETV4, ETV5, ETV6, EVC, EXOC2, EXOC4, EXOC6, EXOC6B, EXOC7, EXT1, EYA1, EYA4, EYS, F13A1, FAF1, FAM107B, FAM124A, FAM13A, FAM163A, FAM168A, FAM171B, FAM174B, FAM178B, FAM184A, FAM227B, FAM24A, FAM43A, FAM81B, FANCC, FAR2, FARP1, FARS2, FAT1, FAT3, FAT4, FBN3, FBP1, FBXL13, FBXL17, FBXL19, FBXL7, FBXO22, FBXO38, FBXO40, FBXW11, FBXW4, FBXW8, FCHO2, FCHSD2, FERMT1, FGF1, FGF12, FGF14, FGF19, FGF2, FGF8, FGFR1, FGFR2, FHAD1, FHIP1A, FHIT, FHOD3, FIBP, FIG4, FIGN, FILIP1, FILIP1L, FKTN, FLI1, FLNB, FLOT1, FLRT2, FLT1, FLT3, FLVCR2, FMN1, FMNL2, FMNL3, FNBP1L, FNDC3B, FNIP2, FOCAD, FOS, FOXD2, FOXK1, FOXL2, FOXL2NB, FOXN3, FOXO1, FOXO3, FOXP1, FOXP4, FPGT-TNNI3K, FRAS1, FRAT2, FREM2, FRMD4A, FRMD4B, FRMD5, FRS2, FSBP, FSHR, FSIP1, FSTL4, FSTL5, FTO, FUT8, FUT9, FZD5, FZD7, FZD8, FZR1, GAB2, GABRB3, GABRG2, GABRG3, GALK2, GALNT10, GALNT17, GALNT2, GALNT7, GALNT8, GALNTL6, GAPVD1, GARNL3, GBF1, GC, GCLC, GCNT2, GCSAM, GDAP1L1, GFPT2, GGA1, GIMAP1-GIMAP5, GIMAP5, GIT2, GJA1, GJA10, GJC1, GJD2, GLB1L3, GLDC, GLI3, GLIPR1L1, GLRA1, GLTP, GNA12, GNA14, GNAI1, GNAI2, GNAL, GNAO1, GNAQ, GNG12, GNG7, GOLT1A, GOT2, GPC3, GPC4, GPC6, GPM6A, GPR158, GPR176, GPR19, GPRC5B, GRAMD1B, GRAP2, GREB1L, GRHL2, GRID1, GRID2, GRIK2, GRIK3, GRIK4, GRIK5, GRIN2A, GRIN2B, GRIN2D, GRM1, GRM3, GRM4, GRM5, GRM8, GSDME, GSE1, GSG1, GSN, GSTCD, GSTP1, GTF2I, GULP1, GYG1, H2AC18, H2AC19, H2AJ, H2AZ1, H3C14, H3C15, HAS3, HBG2, HCFC1R1, HCN1, HCN4, HDAC4, HDAC7, HDAC9, HECW1, HERC1, HERC3, HES3, HESX1, HHAT, HIBADH, HIBCH, HIPK1, HIVEP3, HK1, HK2, HMCN1, HMGA2, HMOX1, HNRNPD, HOMEZ, HPSE2, HS3ST2, HS3ST3A1, HS3ST4, HS6ST1, HS6ST2, HS6ST3, HSD17B14, HSD17B4, HSPBAP1, HTR2C, HTR7, HYDIN, ICMT, IER5L, IFT56, IGDCC4, IGF1R, IGF2BP1, IGF2BP2, IGF2BP3, IGFBP3, IGSF21, IGSF8, IL17RD, IL1RAPL1, IL1RAPL2, IMMP2L, IMPG1, IMPG2, INO80C, INO80D, INPP4A, INPP4B, INPPL1, INTS10, INTS12, INTS3, INTS6, IP6K2, IPO11, IPO13, IQCJ-SCHIP1, IQGAP1, IQGAP2, IRAK2, ISCA1, ISG20L2, ISLR2, ITFG1, ITIH5, ITPK1, ITPKB, ITPR2, ITPRID1, ITSN1, JADE1, JAG1, JAK1, JARID2, JAZF1, JDP2, JMJD1C, KALRN, KANK1, KANK4, KASH5, KAT7, KATNBL1, KBTBD3, KCNAB1, KCNB2, KCND2, KCNH1, KCNH4, KCNH5, KCNH7, KCNH8, KCNIP1, KCNIP2, KCNIP4, KCNJ1, KCNJ6, KCNMA1, KCNN2, KCNQ1, KCNQ5, KCNT2, KCTD1, KCTD16, KCTD8, KDM1A, KDM1B, KDM2B, KDM4A, KDM4C, KDM6B, KHDRBS2, KIAA0319, KIAA0319L, KIAA0513, KIAA0825, KIAA1217, KIAA1328, KIAA1958, KIF18A, KIF21A, KIF26B, KIF5C, KIFBP, KIRREL3, KIZ, KLF12, KLF3, KLF5, KLF6, KLHDC7A, KLHL12, KLHL14, KLHL29, KLHL7, KLKB1, KRT18, KRT6A, KRT8, L1TD1, LAMA4, LAMA5, LAMB1, LAMP5, LAPTM4B, LARGE1, LARP1, LARP7, LASP1, LBP, LDB2, LDLRAD3, LEFTY1, LEMD2, LGR4, LHFPL3, LHFPL6, LHPP, LHX4, LIMCH1, LIMS1, LIN28A, LIN28B, LINGO1, LINGO2, LIX1, LMBR1, LMNA, LMO3, LMO7, LMX1A, LMX1B, LNX1, LOC728743, LONP2, LOXHD1, LOXL2, LPCAT1, LRBA, LRCH1, LRCH3, LRFN2, LRGUK, LRIG1, LRIG2, LRMDA, LRP1B, LRPPRC, LRRC17, LRRC4C, LRRC61, LRRC8A, LRRC8B, LRRC8D, LRRK1, LRRN1, LRRN3, LRRTM3, LRRTM4, LSAMP, LSM14A, LUZP2, LY75-CD302, LYN, LYRM4, MACF1, MACROD1, MACROD2, MAD2L2, MAGEB2, MAGI1, MAGI2, MAMDC2, MAML2, MAML3, MAN1C1, MAN2A1, MAP2, MAP2K1, MAP2K5, MAP2K6, MAP3K1, MAP3K12, MAP3K20, MAP3K5, MAP4K4, MAP6, MAP7, MAPK4, MAPKAP1, MAPKAPK5, MAPKBP1, MAST4, MATCAP2, MATN2, MB21D2, MBD5, MBLAC2, MBNL1, MBNL2, MBNL3, MBP, MCC, MCTP1, MCU, MDC1, MDFIC, MDGA2, MDN1, MECOM, MECR, MED12L, MEGF10, MEGF11, MEGF8, MEIS2, METTL15, METTL25B, METTL8, MEX3A, MFHAS1, MGAT5, MGMT, MID1, MIPEP, MITF, MKLN1, MLLT10, MMP16, MNAT1, MOB3B, MOG, MPDU1, MPPED2, MRPL57, MRPS27, MSH2, MSI2, MSRA, MTA3, MTCL1, MTF2, MTHFD1, MTHFD1L, MTSS1, MTX2, MUC1, MUC12, MUC4, MXI1, MXRA7, MYBPC3, MYCN, MYDGF, MYH15, MYH7B, MYH9, MYO10, MYO15A, MYO18B, MYO1D, MYO1E, MYO3B, MYO5A, MYO5B, MYO9B, MYPN, MYSM1, MYT1, MYT1L, NACC2, NADK, NAGA, NALF1, NANOS3, NAV1, NAV2, NBAS, NCAM2, NCDN, NCEH1, NCKAP5, NCOA3, NCOR2, NDFIP1, NEBL, NECAB1, NECTIN1, NEDD4L, NEDD9, NEGR1, NEK1, NEK11, NELL1, NELL2, NES, NETO2, NEUROD1, NFASC, NFATC2, NFE2L3, NFIA, NFIB, NFKB1, NFKBIZ, NHS, NHSL3, NIPA1, NIPAL3, NKAIN2, NKAIN3, NKX1-2, NLGN1, NLK, NLRC3, NME1, NME1-NME2, NMNAT2, NODAL, NOL4, NOLC1, NOS1AP, NPAS3, NPAS4, NPHP4, NR5A2, NR6A1, NRCAM, NRDE2, NRG1, NRG3, NRROS, NRXN1, NRXN3, NSMCE2, NT5DC1, NTM, NTNG1, NTRK2, NTSR2, NUAK1, NUDCD1, NUF2, NUMB, NUP205, NUP210, NVL, NXPH2, NYAP2, OAZ2, OBI1, OBSL1, ODAD2, ODAD4, ONECUT1, OPA1, OPALIN, OPCML, OPN5, OPRM1, OR5AR1, OR8U8, OSBP2, OSBPL10, OSBPL3, OSBPL6, OTUD5, OTX2, OXNAD1, P3H2, PACRG, PACS2, PACSIN2, PAK1, PAK3, PAK4, PAK5, PALLD, PALM2AKAP2, PAM, PAPPA, PARD3, PARD3B, PARG, PARN, PARVB, PATJ, PATZ1, PAX3, PAX7, PBX1, PBX3, PCBP1, PCCA, PCCB, PCDH1, PCDH11X, PCDH7, PCDH8, PCDH9, PCDHA1, PCDHA10, PCDHA11, PCDHA12, PCDHA13, PCDHA2, PCDHA3, PCDHA4, PCDHA5, PCDHA6, PCDHA7, PCDHA8, PCDHA9, PCDHAC1, PCDHAC2, PCED1B, PCIF1, PCLO, PCNX2, PCOLCE2, PCSK1, PDE1B, PDE4B, PDE4C, PDE4D, PDE4DIP, PDGFA, PDLIM1, PDLIM2, PDS5A, PDZD8, PDZRN3, PEBP4, PERP, PEX5L, PF4, PFN2, PGM5, PHACTR1, PHACTR2, PHC1, PHC2, PHF19, PHF21A, PHF21B, PHLDA1, PHLDB1, PHLDB2, PHLPP1, PHLPP2, PI4KB, PICALM, PIEZO2, PIK3C2G, PIK3CG, PIK3R3, PIKFYVE, PIP5K1B, PITPNC1, PKD1L1, PKD2L1, PKHD1, PKM, PKNOX2, PKP2, PKP4, PLA2R1, PLAGL1, PLBD1, PLCB1, PLCB4, PLCD3, PLCL1, PLEKHA5, PLEKHA6, PLEKHA7, PLEKHG1, PLEKHG3, PLEKHG6, PLEKHM3, PLOD2, PLPP1, PLPP2, PLPP3, PLPPR1, PLS3, PLXDC2, PLXNA4, PLXNC1, PMAIP1, PODXL, POLG, POLN, POLR1F, POLR2G, POLR3G, POSTN, POU5F1, POU6F2, PPARA, PPARD, PPARGC1A, PPARGC1B, PPAT, PPIL1, PPM1A, PPM1B, PPM1H, PPP1R12A, PPP1R12B, PPP1R16B, PPP1R21, PPP1R36, PPP2R1B, PPP2R2B, PPP2R2C, PPP2R5A, PPP3CA, PPP4R4, PRAG1, PRDM10, PRDM14, PRDM16, PRDM6, PREX1, PREX2, PRICKLE1, PRICKLE2, PRIM2, PRIMPOL, PRKAG2, PRKCA, PRKCB, PRKCE, PRKCG, PRKG1, PRKN, PRMT2IP, PRMT8, PRR16, PRRC2B, PRTG, PRUNE2, PSD3, PSIP1, PSMD14, PTCH1, PTDSS1, PTHLH, PTK2, PTN, PTPA, PTPN14, PTPN4, PTPRC, PTPRD, PTPRG, PTPRK, PTPRM, PTPRN2, PTPRQ, PTPRR, PTPRT, PTPRU, PTPRZ1, PUM3, PXN, PXT1, PYGM, QPRT, QSER1, RAB11FIP1, RAB11FIP4, RAB31, RAB37, RAB3GAP2, RAB3IP, RABGAP1, RAD51B, RAD54B, RAI1, RAI14, RALB, RALGAPA2, RALGPS1, RALGPS2, RALY, RANGAP1, RAP1GAP2, RAPGEF1, RAPGEF5, RASA1, RASAL2, RASGRF1, RASGRF2, RASSF6, RB1CC1, RBFOX1, RBFOX2, RBFOX3, RBM17, RBM47, RBMS3, RBPJ, RBPMS, RCC1, RDX, REPS1, RERE, REV1, REV3L, RFFL, RFTN1, RFX7, RGMB, RGS5, RGS6, RGS7, RGS9, RHBDF1, RHBDL3, RHEB, RHOF, RHPN2, RIF1, RIMS1, RIMS2, RIMS4, RIPK1, RIPOR3, RIT2, RMND5B, RND3, RNF144B, RNF216, RNF220, ROBO1, ROBO2, ROR1, RORA, RORB, RPL36, RPL37, RPL39L, RPLP0, RPN2, RPS11, RPS24, RPS6KC1, RPS7, RPTOR, RRAS2, RRM2B, RRP15, RSF1, RTN4IP1, RUNDC3B, RUNX1, RUNX1T1, RUSC2, RUVBL2, RXFP1, RYR3, SACK1A, SACM1L, SAE1, SALL1, SALL2, SALL3, SALL4, SAMD12, SAMD4A, SAR1B, SASH1, SATB2, SBF2, SCAMP4, SCARB1, SCFD2, SCHIP1, SCOC, SCP2, SDC2, SDCCAG8, SDK1, SDK2, SEC22B, SEC24B, SEMA3A, SEMA3C, SEMA3E, SEMA4D, SEMA5A, SEMA5B, SEMA6A, SEMA6D, SEPHS1, SERINC5, SERPINE2, SESTD1, SETBP1, SETD2, SETD3, SETD5, SF3A3, SFMBT1, SFR1, SFRP1, SFSWAP, SFXN5, SGCD, SGCZ, SGK1, SGMS1, SGMS2, SGPP2, SH2B3, SH3GL1, SH3GL2, SH3GL3, SH3PXD2A, SH3RF1, SH3RF2, SHANK2, SHB, SHC1, SHCBP1L, SHISA5, SHISA9, SHROOM3, SHTN1, SIN3B, SIPA1L1, SIPA1L3, SIRPA, SKA3, SKAP1, SKIDA1, SLC12A8, SLC13A3, SLC15A1, SLC16A12, SLC17A8, SLC1A3, SLC22A2, SLC22A23, SLC24A2, SLC24A3, SLC24A4, SLC25A12, SLC25A13, SLC25A21, SLC25A26, SLC25A51, SLC29A1, SLC29A3, SLC2A12, SLC2A14, SLC2A9, SLC35F1, SLC35F3, SLC35F4, SLC39A3, SLC39A6, SLC39A8, SLC43A2, SLC44A1, SLC44A3, SLC45A3, SLC46A1, SLC5A1, SLC60A2, SLC6A5, SLC6A6, SLC7A8, SLC8A1, SLCO3A1, SLFN12, SLIT2, SLIT3, SLTM, SLX4IP, SMAD4, SMARCA2, SMARCD2, SMCO4, SMG6, SMIM14, SMYD2, SMYD3, SNAP25, SNAPC5, SND1, SNRPB2, SNRPN, SNTG1, SNX13, SNX24, SNX25, SNX29, SNX8, SNX9, SOBP, SOCS7, SORBS1, SORBS2, SORCS1, SORCS3, SORT1, SOST, SOX13, SOX2, SOX4, SOX5, SOX6, SP8, SPAG16, SPART, SPATA45, SPATS2L, SPECC1, SPG11, SPI1, SPIN1, SPMIP2, SPMIP3, SPOCK1, SPSB4, SPTLC1, SRBD1, SRCIN1, SRRM3, SRRM4, SRSF4, SSBP2, SSBP3, SSX2IP, ST3GAL1, ST3GAL3, ST6GAL1, ST6GALNAC3, STAM, STARD13, STAT3, STAU2, STC2, STEAP1B, STEAP2, STK24, STK3, STN1, STON1, STON1-GTF2A1L, STOX2, STPG2, STRBP, STRN, STX16, STX17, STX18, STXBP1, SUFU, SULF1, SULF2, SUSD1, SV2C, SVIL, SWAP70, SYN2, SYN3, SYNDIG1L, SYNE1, SYNE2, SYNPR, SYT1, SYT14, SYT2, SYT6, TAB1, TACC1, TACC2, TAFA2, TAFA4, TALDO1, TANC1, TANC2, TANGO6, TANK, TARBP2, TARS1, TBC1D1, TBC1D14, TBC1D16, TBC1D19, TBC1D2, TBC1D22B, TBC1D8, TBC1D9, TBCA, TBL1X, TBL1XR1, TBX15, TCAF1, TCF12, TCF4, TCF7L1, TCF7L2, TCP11L1, TDRD3, TEAD1, TEAD4, TEDC1, TEFM, TEKT3, TENM1, TENM2, TENM4, TENT5B, TET1, TEX14, TFDP2, TFRC, TGIF1, TGIF2, THBS3, THEMIS, THOC6, THOC7, THRB, THSD4, THSD7A, THTPA, TIAM2, TIMP4, TJP2, TKT, TLE1, TLE3, TLE4, TLE6, TLL2, TM4SF1, TMC1, TMCC1, TMCO4, TMEM107, TMEM121B, TMEM131, TMEM131L, TMEM132C, TMEM132D, TMEM161B, TMEM170A, TMEM181, TMEM232, TMEM45A, TMEM51, TMEM72, TMTC1, TNFRSF11A, TNFRSF12A, TNFSF11, TNIK, TNN, TNNI3K, TNR, TNS2, TNS3, TOM1L2, TOMM22, TOX, TOX3, TP53BP1, TPD52, TPD52L1, TPGS1, TPH2, TPK1, TPM1, TRAM2, TRAPPC9, TRERF1, TRHDE, TRIB1, TRIM2, TRIM24, TRIM38, TRIM71, TRIML2, TRIO, TRIP4, TRMT13, TRNP1, TRPC6, TRPM1, TSEN15, TSHZ2, TSLIG3A, TSPAN14, TSPAN18, TSPAN5, TSPAN9, TSPEAR, TTC28, TTC7A, TTC7B, TTC9, TTI2, TTLL11, TTLL6, TTYH2, TUBB, TULP4, TUSC3, TUT1, TUT4, TXK, TYR, TYRO3, TYW1B, UBAC2, UBC, UBD, UBE2G1, UBE2H, UBP1, UBR2, UBR3, UBTD1, UGGT2, UGP2, UIMC1, ULK4, UNC5A, UNC5B, UNC5D, UNC80, UPB1, UQCC1, URAD, UROC1, USH2A, USP28, USP37, USP44, USP53, USP6NL, USP7, UST, UTRN, VAT1L, VAV3, VCAN, VDAC2, VEPH1, VGLL4, VIT, VOPP1, VPS37B, VRTN, VSNL1, VTA1, VTI1A, VWF, WASF2, WDFY1, WDFY3, WDR25, WDR36, WDR7, WDR72, WNT3, WNT7B, WWC1, WWC2, WWOX, WWTR1, XG, XKR4, XKR6, XRCC4, XYLT1, YAP1, YPEL2, YPEL4, YTHDF2, ZBTB20, ZBTB3, ZBTB32, ZC3H10, ZCCHC7, ZDHHC14, ZEB2, ZFAND3, ZFHX2, ZFHX4, ZFP36L1, ZFP42, ZFPM2, ZFTA, ZHX2, ZIC2, ZMYND8, ZNF106, ZNF143, ZNF18, ZNF202, ZNF219, ZNF281, ZNF292, ZNF385A, ZNF385B, ZNF398, ZNF423, ZNF438, ZNF462, ZNF487, ZNF532, ZNF536, ZNF608, ZNF644, ZNF655, ZNF76, ZNF862, ZNRF3, ZSCAN12, ZSCAN2
Column: mmc5.xlsx-Brg1-Nanog-targets-Unnamed_0
Caption: Table S4. Annotation of Genes Co-occupied by OCT4/BRG1 or NANOG/BRG1

Paper: PMC4266000
